Source: Rummagene, which extracts columns of genes from supplementary tables. Genes are given as human symbols even where the study used another organism, and not in the table's order.

Genes (6): LEF1, ITGA6, PAX8, PROM1, CD44, PAX2
Column: NIHMS869901-supplement-1.docx-0-Antigen
Caption: subjected immunohistochemical stainings for p53, Ki67, PAX2, PAX8, CD44, CD49f, CD133, LEF1, and β-catenin (**Supplementary Table 1**)

Paper: PMC5604248
